Gene lists read by software from the paper's tables and supplementary files (Rummagene). Names were converted to human gene symbols, whatever the organism studied; row order is not kept.

Genes (42): EGFR GRHL2 BEX3 MRPS12 PYCR2 RSPO4 CREB5 PNMA3 TCEAL8 TIMM50 B3GNT3 ZNF574 KLK10 GPR183 MRPL55 GSK3A KCNIP3 HAVCR2 PROM2 CRKL AKT2 SNAP47 MAPK1 PTPRC MEOX2 NECTIN4 TBC1D10B PHKG2 BCAM TSGA10IP GLIPR1 TFIP11 ZNF526 CD53 ATG5 GPRIN2 KLK6 FCER1A PRKACB MDFI CDC40 ECH1
Column: cancers-11-00698.nxml--Network
Caption: correlated with the Nectin 4 score arose from the analysis of cluster c1_496 (cf. **Table 5**)  List of Nectin 4 associated significantly deregulated HGSOC specific gene co-association clusters (derived from gene expression data of 303 HGSOC patients (TCGA), cf. Figure 2) with corresponding hub-genes and putative functions. The correlations with the Nectin 4 expression are indicated by UP/DOWN and colors red/green, respectively. These clusters were used for multi-omics correlation analyses shown in Figure 5 (cf. Table 4)c1_143NECTIN4PROM2GRHL2B3GNT3c1_180PYCR2MRPL55SNAP47c1_363TIMM50MRPS12ECH1c1_747PNMA3GPRIN2c1_782KCNIP3RSPO4c1_335BEX3TCEAL8c1_376ZNF574ZNF526GSK3ABCAMc1_760PHKG2TBC1D10B7 ZNF genesc1_496CDC40ATG5c1_358KLK10KLK6c1_315CD1A-C; CD1EFCER1AKEGGEGFRMAPK1PRKACBCREB5TCGAnetCD53HAVCR2GLIPR1PTPRCGPR183STRINGCRKLAKT2PPITSGA10IPMDFIMEOX2TFIP11

Paper: PMC6562934
